Paper: PMC4309583
Source: Rummagene, which extracts columns of genes from supplementary tables. Genes are given as human symbols even where the study used another organism, and not in the table's order.

Column: pgen.1004943.s001.doc-0-siRNA
Caption: then ranked the siRNA pools according to this Alt-EJ/Distal-EJ ratio to complete the screen (**S1**)  Shown are siRNA and qRT-PCR primer sequences.The siRNA pools are derived from a mixture of the four siRNAs listed. Also shown is the siRNA number as referenced in the text, which can be distinct from the catalog number.(DOC)  Click here for additional data file
Genes (21): DNA2, FAAP24, FANCA, FANCC, FANCD2, FANCE, FANCF, FANCG, FANCI, FANCL, FANCM, GEN1, KAT5, MSH6, NTHL1, POLA1, PRPF19, RAD23B, RUVBL2, SOD1, UNG

Column: pgen.1004943.s002.doc-0-siRNA_Treatment
Caption: the siRNA pools according to this Alt-EJ/Distal-EJ ratio to complete the screen (S1 and **S2**)  Shown are the results of the screen of 238 siRNA pools with the EJ2-GFP (Alt-EJ) and EJ5-GFP (Distal-EJ) reporter assays.Shown are the links to the NCBI Gene webpage and gene name for each siRNA target of the screen. We determined the fold change caused by each siRNA pool on both reporters (N = 2) relative to parallel siCTRL treatments, which we used to calculate the ratio of the fold change on Alt-EJ versus Distal-EJ. We then performed additional repeats of several siRNA pools that appeared to cause the greatest effects on the Alt-EJ/Distal-EJ ratio, and then ranked the siRNA pools according to Alt-EJ/Distal-EJ ratio to complete the screen. The N column refers to the number of times each siRNA pool was examined in the screen. The fold change column refers to the average repair value for each siRNA pool relative to parallel siCTRL treatments. The Alt-EJ/Distal-EJ column indicates the Alt-EJ fold change value divided by the Distal-EJ fold change value.(DOC)  Click here for additional data file
Genes (218): ABL1, ABRAXAS1, ALKBH1, ALKBH2, ALKBH3, APEX1, APEX2, APLF, APTX, ATF2, ATM, ATP23, ATR, ATRIP, ATRX, ATXN3, BABAM2, BAZ1B, BLM, BRCA1, BRCA2, BRCC3, BRIP1, BTG2, CCNH, CDK7, CDKN2D, CETN2, CHEK1, CHEK2, CIB1, CLK2, CSNK1D, CSNK1E, DCLRE1A, DCLRE1B, DDB1, DDB2, DDX11, DLGAP5, DMC1, DNA2, DNMT1, DUT, EME1, ERCC1, ERCC2, ERCC3, ERCC4, ERCC5, ERCC8, EXO1, EYA1, EYA3, FAAP24, FAN1, FANCA, FANCC, FANCD2, FANCE, FANCF, FANCG, FANCI, FANCL, FANCM, FEN1, GADD45A, GADD45G, GEN1, GTF2H1, GTF2H2, GTF2H4, GTF2H5, H2AX, HELQ, HINFP, HMGB1, HMGB2, HUS1, IGHMBP2, IP6K3, KAT2A, KAT5, LIG1, LIG3, LIG4, MAD2L2, MBD4, MDC1, MEN1, MGMT, MLH1, MLH3, MMS19, MNAT1, MPG, MPLKIP, MRE11, MSH2, MSH3, MSH4, MSH5, MSH6, MTOR, MUS81, MUTYH, NABP2, NEIL1, NEIL2, NEIL3, NHEJ1, NPM1, NTHL1, NUDT1, OGG1, PALB2, PARG, PARP1, PARP2, PARP3, PCNA, PER1, PMS1, PMS2, PNKP, POLA1, POLB, POLD1, POLE, POLE2, POLG, POLG2, POLH, POLI, POLK, POLL, POLM, POLN, POLQ, PRKCG, PRMT6, PRPF19, RAD1, RAD17, RAD18, RAD23B, RAD50, RAD51, RAD51B, RAD51C, RAD51D, RAD52, RAD54B, RAD54L, RAD9A, RBBP8, RDM1, RECQL, RECQL4, RECQL5, REV1, REV3L, RNF168, RNF8, RPA1, RPA2, RPA3, RPA4, RPAIN, RPS27L, RRM2, RRM2B, RTEL1, RUVBL2, SETMAR, SETX, SIRT1, SMC1A, SMC3, SMC6, SMUG1, SOD1, SPO11, TADA3, TCEA1, TDG, TDP1, TDP2, TENT4A, TNP1, TOP2A, TOPBP1, TP53, TP73, TREX1, TREX2, TRIP13, TYMS, UBE2A, UBE2B, UBE2N, UBE2V1, UBE2V2, UIMC1, UNG, UPF1, UVRAG, WRN, XAB2, XPA, XPC, XRCC1, XRCC2, XRCC3, XRCC4, XRCC5, XRCC6, YBX1
